Paper: PMC11992308
Source: Rummagene, which extracts columns of genes from supplementary tables. Genes are given as human symbols even where the study used another organism, and not in the table's order.

Column: 12672_2025_2311_MOESM3_ESM.xlsx-Table_S1-Unnamed_1
Genes (789): TLN1, TMEM201, POLE2, CDC23, GAPVD1, CSE1L, LRRC59, IWS1, DDX5, CDK17, PDS5B, TOP1, TEP1, PDS5A, POLE3, TOR1AIP1, SENP6, RBBP4, CTCF, FOXJ2, ROCK1, TNPO2, UEVLD, CNOT12, RACGAP1, RECQL4, RELA, DOT1L, MSH2, THOC1, PIAS2, LIG3, RFC1, GEN1, CHMP7, YWHAG, NIPBL, PARP1, ERMP1, TRIM23, DKC1, CASK, GLG1, HMMR, BMP2K, ACLY, CHTF8, CSNK1E, DDX50, ILF3, CDC27, PSMD5, ARPC2, API5, PARP4, XPO1, XRCC6, RCOR1, RAD51D, WRN, PCNT, RTF1, NUP98, INO80E, POLD1, SMARCE1, RUVBL1, MSH3, E2F4, EIF5, ARF3, FOXK1, POLA1, SMC3, NEK7, KDM1A, TOX4, NEK4, CSNK1G2, AHCYL1, POLR1B, ACTR3, ROCK2, EIF4A2, DCLRE1B, PIGK, PPP2CA, USP15, UBR5, NFX1, MCM7, VRK1, VGLL4, OLA1, LARP7, VRK2, KLF7, POLR2D, CENPO, RRM1, RCC2, RAD51C, RINT1, USP9X, CCNA2, SETD1B, NFRKB, MAP4K3, AKIRIN1, TOPBP1, YTHDF2, ATAD2, PPM1D, APAF1, IDH3A, USP8, SMARCAL1, UBE2A, DHX8, COG3, PIF1, ARID4A, PRKAR2A, TEAD1, RYK, PRMT5, PLK1, APPL2, PASK, DHX40, STX6, RAB10, DDX23, CMPK1, ELAVL1, PTGES3, CHTF18, RAB5C, MYH9, RAB35, USP22, CSNK1G1, STAG2, PIK3C2A, SUPT16H, CNOT2, OPA1, PRKDC, AHNAK, SIN3B, KHSRP, ZBTB44, TSG101, FOSL2, CTNNA1, ASF1B, SEC24B, PIK3C2B, SUN2, C12orf43, MSH6, PIK3R4, PGM2, USP21, ARHGAP21, ORC2, PPM1G, BZW1, SUZ12, ABCF1, TSR1, DNA2, TDP1, RECQL, ARID1A, HAT1, RMI1, XRCC3, OSBPL9, SNRNP40, DHX15, CBX5, ATP1A1, ZMYM2, RAD9A, CSTF2T, NAP1L1, CCT6A, XRN1, SENP5, TCEA1, SYNE1, PURA, MAPK1, RBBP7, ERCC3, EZH2, CNST, RB1, MAPKAPK5, SMCHD1, SMARCA2, RPS6KA4, CYFIP1, ANAPC1, MACF1, DDX1, DNAJB11, YWHAQ, ATAD2B, CDC73, JAK2, EHMT1, BET1, LIG1, KIF4A, ECT2, DHX33, ZNF451, HELB, BAZ2A, POLD3, KDM4A, CDK2, SP3, NRIP1, SIRT1, SUMO2, ZC3H13, SUPT5H, DEK, DST, FOXN3, DCLRE1C, WDHD1, TGFBRAP1, TFE3, RPN2, AHCYL2, RBL1, DNAJC3, INO80, TINF2, SENP2, CCDC43, ZNF281, PPME1, PSMD11, TPR, TDRD7, WDR82, SMARCA5, CCT8, CTC1, ORC6, DHX38, MASTL, ATR, SRSF9, PAXIP1, ARL5B, FANCE, SHQ1, BRCA2, WEE1, SLC39A10, PRPF4, PCNA, ERCC5, TPRKB, LSG1, DSCC1, ZBTB9, LEMD3, SP1, REST, SMARCC1, PKMYT1, PSMD10, CKAP4, ANKMY2, DCK, PAK4, CDK12, POLR1A, CTNNB1, CDK14, MARK3, HMGN1, FOXN2, E2F3, OSBPL11, HNRNPA2B1, CDK11B, MED13L, PPP6C, GNL3L, GMPS, THOC2, RFC2, CLIC1, HYOU1, REV3L, FBXO21, EDC3, STAG1, MAP3K2, TCF7L2, PRKD3, NUP107, PABIR1, DDX21, XRN2, PLCG1, RPS6KA5, MPZL1, HNRNPA1, BLM, RAD54B, YTHDF3, UPF1, CSNK1A1, DNAJC8, ATN1, SNRPA1, DUSP11, DHX9, RRAGB, PTPN23, USP33, UBTF, LRRC41, CDK8, OSGEPL1, DHX37, BRCA1, MLH3, HMGN4, PCNP, FOXO3, TRIM28, DDX46, PALB2, CRK, ATF7, CDK13, NAF1, TSEN54, VAMP4, PRMT3, SMU1, CHMP2B, SLC25A19, MAP3K4, MAZ, PPP2R1A, KPNA2, CCNT2, RBBP9, EIF2AK4, PPP1CB, HMGB2, ANXA4, TOP2A, EPAS1, RNF2, DDX17, ZMIZ1, PHLPP2, PLCB3, RFC3, AKT1, FANCF, SENP1, TFIP11, CREBBP, RNF8, RBL2, LSM11, PIGN, AKAP8, EIF4B, PAFAH1B1, CTTN, GSPT1, NAA35, PRPF19, FOXK2, CDCA8, CPNE3, SLX4, GPATCH8, RAD51, HNRNPD, ANP32E, RNF4, CSTF2, RBBP8, CCNE1, UBE2D3, ACTR2, NSUN2, PTMA, XRCC1, PAPSS1, PIK3CA, RBM33, PIK3C3, ATF1, UTRN, ANAPC4, TCOF1, MECOM, SNRPD1, RAD23B, ARHGAP12, NAA30, E2F6, SEC16A, NVL, TTI1, PMS2, SSRP1, RIC8A, G3BP1, DNMT3A, CCT5, ACTN1, PA2G4, UBE2R2, ABCB7, GINS3, NDOR1, PRIM1, TTBK2, CCT7, SEC63, ZFP36L1, VPS54, SMC1A, PPP1R2, HMG20A, PBRM1, RPRD1B, GIGYF2, EFCAB7, FEN1, SMG1, MED14, SART3, NAA15, APPL1, ARHGAP42, STIP1, TEX2, SMC6, CENPF, DDX3X, UPF2, CHD8, NDC80, GATAD2B, ACTR8, ARHGAP26, KDM4C, YTHDF1, ZNHIT6, MCM4, POC1A, CSNK1G3, EZH1, CBFB, PRMT1, PPP2CB, CSNK2A1, YWHAB, CBX3, PARP2, TNKS2, CDK1, ZC3H18, PUS7, LRCH3, CCNL1, DCLRE1A, NCBP1, SUDS3, RALGAPA1, TUBB, LYPLA1, VPS36, POLR2B, TARDBP, FUS, POLDIP3, KIF13B, BRIP1, SERBP1, DHX36, ILF2, ZCCHC7, AASDHPPT, TMED10, GANAB, LPIN3, PPP1CC, DDB1, FANCL, ZNF148, ATP6V1A, RBBP5, CSNK2A2, HMBOX1, HNRNPM, AURKA, MAP4, YY2, RNF40, DLG4, TAF2, CEP164, HLCS, FANCM, ATP2B1, SSB, VCP, ATAD5, CACYBP, TOP3A, STAT3, POLA2, ARHGAP35, NUDT21, SIN3A, PSPH, E2F1, EIF4H, RNASEH2A, MUS81, G3BP2, MAP3K3, MED13, PIAS4, DARS2, ATP2A2, HP1BP3, RAD21, SLTM, PIK3CB, CARM1, BUB3, CHAF1B, POLH, ARF1, FANCI, RAB7A, TFAM, NCDN, PTPRG, TP53BP1, FANCD2, DHX35, PRP4K, RCC1, CDK19, MIS18BP1, RSBN1L, FANCA, MALT1, CAND1, SOAT1, SETD1A, DNAJC9, NASP, MCM5, CCDC137, MLH1, RAD17, MORC3, CCT4, ATF6, RTEL1, CDK16, NCAPG, TMX1, NONO, GTF2A1, HLTF, SAE1, NR2C2, SET, PMS1, NFAT5, ERCC4, EME1, RAB6A, C1orf174, EP300, PIAS3, MED12, EWSR1, HMGA1, SF3B4, KDM6B, IPO8, UPF3B, ANP32B, USP7, MBD2, HELZ, YY1, HMGB1, HIF1A, LRRC40, RNF10, PSME3, MMS19, SETDB1, KAT2B, BRMS1L, CALD1, TAF15, NAT10, MCM6, PIAS1, DDX39A, CCNT1, EFTUD2, SRRM2, RNF20, RABL2B, MCPH1, RBM14, SMC5, GTF3C3, CDC25B, PSMD12, SMG6, HIP1, SENP7, CAPRIN1, RAD52, DCTN2, RIF1, HDAC2, MCM2, DBF4B, MCM3, SYNCRIP, LRR1, HNRNPU, TSPYL4, HDAC4, FOXJ3, UBA1, FANCG, RPAP1, RFC5, LIG4, CDC20, RBM15B, MAT2B, RPA1, EIF4A3, TNPO3, LMNB1, SRSF11, PRIM2, CGGBP1, GPATCH1, ETAA1, PCBP1, CCNB1, ARID4B, HNRNPA0, SYNE2, KLF3, HNRNPC, XRCC5, POC1B, ATXN2L, RMI2, NUCLEOLIN, SF1, ORC3, ARF4, BRD2, PPP6R3, CPSF6, CSNK1D, CCT2, SETX, DLAT, FUBP1, ELOVL5, ATG16L1, REV1, MAP3K1, ZNF140, IPO5, RPA2, CCNE2, RAD1, MAPK8, RAD54L, DNAJC11, MADD, TBC1D15, KDM6A, PHF20L1, CALM2, MDN1, CAMK2G, SMAD3, FOXO4, ANAPC7, USP39, SUV39H2, DNMT1, THRAP3, CHEK1, SMARCC2, HNRNPK, ATF2, NCBP2, RAVER1, WRNIP1, HDAC1, ORC4, NFKB1, MYH10, LRCH1, BANP, FOXM1, KPNB1, ZMYND11, C1D, UIMC1, SFPQ, DTYMK, SMG7, SNRPB, MTF2, RAD50, SMARCA4, CBX1, RPAP3, APEX1, CEP85, NBN, TERF1, WDR5B, ACP1, POT1, RTN3, MYO1C, ATRX, MCM3AP, ZNHIT3, PGS1, NHEJ1, PRPF38A, RPRD1A, THOC5, VPS39, RFC4, TERF2, REL, KHDRBS1, TOP2B, NCAPD3, LASP1, CNOT4, LTA4H, SNW1, NR2F2, SUN1, INCENP, MCRS1, ARF6, MKI67, NUMA1, YES1, MAPK14, ATM, HMGN2, RAD18, ARID3B, TNKS

Column: 12672_2025_2311_MOESM4_ESM.xlsx-uniCox_genes-Table_S3_Univariate_Cox_analysis_for_the_turquoise_module_gene
Genes (470): TARDBP, UIMC1, YY1, TOPBP1, PRMT5, ACP1, MSH6, CCT6A, SRSF9, POLDIP3, ATF1, PRKD3, PARP2, GTF3C3, CAPRIN1, ECT2, MAP4, CSNK1G1, RAD51D, ARF4, DLAT, SET, HP1BP3, PRPF19, ANAPC1, FANCG, TDRD7, VCP, PPP6C, MAP3K4, PRPF38A, LSG1, E2F1, RFC3, PPME1, CDCA8, TFE3, PAPSS1, HNRNPM, SNRPB, YTHDF2, ARPC2, RPS6KA4, TPRKB, PIAS2, CSNK1E, FANCD2, HMGN2, TTI1, NAA35, DNAJC8, CDC25B, ACTR3, FANCF, PGS1, XRCC5, PUS7, DHX9, NAT10, DDX46, YTHDF1, NHEJ1, DBF4B, PA2G4, PSMD10, PCNA, DDX39A, TOP2A, CDC27, IPO5, PRIM1, HMGA1, PRKAR2A, CDK11B, UPF2, NUCLEOLIN, STX6, UBE2R2, WEE1, TUBB, HAT1, RAD51C, CBX3, SNRPD1, XPO1, THOC2, SYNCRIP, PPP2CA, ILF2, HDAC1, ZCCHC7, SSRP1, PTPN23, CAND1, RPRD1A, KHSRP, LRR1, TDP1, CBX1, PKMYT1, YWHAG, CLIC1, RBL1, EFTUD2, RTN3, HMGB2, PRKDC, CKAP4, ZBTB9, SMARCC1, CHEK1, ABCB7, TCOF1, CCT2, BRMS1L, DDX3X, MAPK1, PTGES3, WDR82, ARF3, BUB3, SUPT5H, C1orf174, PSME3, SOAT1, DTYMK, GINS3, RNASEH2A, EZH2, SMU1, CNOT2, VPS54, SSB, HIF1A, NUP107, GMPS, ATP2A2, NCDN, POLR1A, ATP1A1, MCM6, SENP1, RBBP8, CALM2, ERCC3, DNMT1, PIGK, RACGAP1, MASTL, RBM15B, MSH2, LASP1, SNW1, FANCI, DCK, CCNB1, TCEA1, KIF4A, BRCA1, RAD54L, RFC2, EIF4B, CSNK2A2, DEK, DARS2, CHTF18, FANCE, NDOR1, ARID3B, ANAPC7, FANCA, EIF4A3, CDC23, CCDC43, EDC3, CSNK1G2, ACTR2, DHX15, ORC2, RAB5C, UBTF, ANP32B, ATAD5, GNL3L, MIS18BP1, POLD1, PRIM2, MLH1, GANAB, XRCC6, PSMD11, PIK3CB, RCC2, ELAVL1, BZW1, THOC5, DHX35, PARP1, C1D, VRK2, ACTN1, RAB7A, CDC20, CARM1, DDX21, HNRNPC, LEMD3, CHMP2B, USP39, FOXJ3, APAF1, MCM2, XRN2, CDK8, HMMR, HDAC4, WRNIP1, POLE3, PPM1G, RNF8, SLC25A19, GIGYF2, RPA1, DKC1, NCBP1, DDX50, GSPT1, DNAJC9, VGLL4, POLR1B, SUV39H2, LRRC59, NUDT21, PPM1D, NAA15, APPL1, ACLY, CSNK2A1, CTNNB1, API5, PPP1CB, SENP5, ASF1B, CDK14, DNAJB11, MCM3, NVL, CASK, HNRNPA0, RMI2, EME1, HDAC2, DNA2, UBE2A, RRM1, NCAPD3, LRCH3, TOP3A, ATG16L1, E2F6, SMC1A, MCM7, YWHAQ, CHAF1B, PTMA, RAD21, SERBP1, ATAD2, PMS1, PRMT3, POC1A, ANP32E, DDX1, RMI1, NCAPG, TAF2, SMARCA4, ATF2, TAF15, TOX4, NAP1L1, POLD3, ZNHIT3, CCT7, MPZL1, UBR5, CCNE2, TMX1, RPN2, CCNE1, RNF10, DDB1, PALB2, DDX23, ZNHIT6, LRRC41, PIF1, PAK4, BRIP1, SAE1, CDK19, OLA1, ORC4, KPNB1, NBN, CACYBP, POLA1, E2F4, FOXK2, TOP1, MBD2, MAZ, RAD51, C12orf43, INCENP, TNPO3, SNRPA1, MCM4, SART3, RECQL4, POT1, RNF20, SUDS3, RIC8A, SHQ1, SLC39A10, RIF1, NONO, VRK1, APEX1, PLK1, MAPKAPK5, THOC1, XRCC1, RNF4, AKIRIN1, CMPK1, OSGEPL1, SMARCAL1, ACTR8, SP3, FUBP1, NDC80, NSUN2, RAD1, KPNA2, SF1, FUS, DHX40, CCT4, CDK1, MTF2, NASP, MMS19, RPA2, PRPF4, MAP4K3, RAD54B, DNAJC11, CENPF, BET1, TMEM201, RFC5, SF3B4, FEN1, MCM5, ARL5B, RCC1, CDC73, KDM4A, KDM1A, RAB10, CEP85, FOXK1, PCNP, POLE2, UEVLD, RFC4, HNRNPD, E2F3, RPAP3, EWSR1, FANCL, LIG1, POLA2, TOP2B, SFPQ, SUMO2, RYK, CSTF2, PSMD12, LMNB1, CCT8, DCLRE1C, RNF2, PRMT1, HNRNPA1, TSEN54, XRCC3, DHX8, POLR2D, DHX37, FOXN2, CSE1L, FOXM1, USP22, ORC6, RBBP7, TRIM28, MECOM, PSPH, KHDRBS1, STIP1, SMC3, DSCC1, DCTN2, DNMT3A, CDK16, RELA, CSNK1D, CTNNA1, HMGB1, USP21, HNRNPA2B1, WDHD1, DOT1L, EFCAB7, MUS81, SUZ12, CENPO, TSG101, DCLRE1B, LIG3, CTTN, ABCF1, CCT5, MCRS1, CDK2, BRCA2, RBBP4, HNRNPK, CBFB, RAD18, MKI67, SUPT16H, HMGN4, PPP2R1A, UBA1, NCBP2, HNRNPU, BLM, TFAM, G3BP1, CCNA2, PPP1CC, YWHAB, RAB35, AURKA, CCDC137, EIF4H, ILF3, DUSP11, RUVBL1, PLCB3, CPSF6, RBM14, SNRNP40, UPF3B, ZC3H18, ATP2B1

Column: 12672_2025_2311_MOESM5_ESM.xlsx-Table_S4-Table_S4_Differentially_expressed_genes_between_TC21_and_TC1
Genes (287): AURKA, DTYMK, CENPH, MCM3, C6, ASF1B, SLC6A12, DDR1, CDCA5, CCNB1, MAPK13, TK1, UGT2B10, FBLN1, MMP9, PRR11, PCSK9, TCF19, CCNA2, CHAF1A, NRSN2, KIF22, CDC20, ADH1B, SLC13A3, CLDN4, SLC16A3, HRG, PIF1, TROAP, CDO1, RGS2, SLC1A5, CHI3L1, CENPW, NT5DC2, MAT1A, CCNF, CLDN2, SLC25A47, DTL, PLP2, GLYATL1, ECT2, NASP, NUP210, PCK1, UHRF1, ZNF367, ACSM5, RMI2, HPX, LAPTM4B, TOP2A, WDHD1, CDCA8, CDKN3, SLC1A2, CHAF1B, BIRC5, TYMS, CYP4F2, PYCARD, SLC13A5, PAQR4, EME1, F9, UBE2T, WDR76, C4BPA, SLC2A2, KNTC1, PYCR1, MCM2, ATAD2, ANGPTL3, TUBA1B, TPX2, CLEC3B, FBXO5, DSN1, PCNA, NDC80, PSRC1, POLD1, MKI67, PAFAH1B3, CYP3A4, DNMT1, CKS2, BAIAP2L2, CHTF18, NCAPG, SEC14L2, ESPL1, POLE2, AFM, LMNB1, MAD2L1, DMGDH, CES2, SULT2A1, CYP4A11, SERPINC1, AADAC, PHF19, HGFAC, FEN1, IGFBP1, KIF2C, TAT, CHML, MCM6, TTC36, NRM, GPC3, COXFA4L3, EGLN3, ASPM, S100A11, CENPF, LIG1, CLIC1, SLCO1B1, CCNB2, GAL3ST1, MYBL2, ZWINT, MCM8, NUDT1, DDX11, AQP9, BUB1, BLM, RFC4, KIF11, RAD51, IQGAP3, CDK1, ORC6, NCAPD2, RAD54L, DNASE1L3, RAB34, G6PD, NEURL3, CDC6, CCDC34, ADH1A, VIL1, SAA2, GINS2, DONSON, VEGFB, CDKN2C, CDK2, MIS18A, CHEK1, SMC4, CENPO, BRCA1, SLC22A1, TBX3, CENPL, KIF23, ASRGL1, CDC7, OIP5, IGF2BP2, CAPG, VNN2, E2F1, C12orf75, ANLN, DSG2, KCTD17, CFHR3, STMN1, RBL1, KIF4A, HPR, UGT1A4, PTTG1, KPNA2, PKMYT1, FMO3, SAA1, C21orf58, KIF12, RPL39L, FANCI, SPARCL1, TRNP1, RECQL4, RRM2, HPD, WDR62, AKR7A3, STIL, MCM4, MDK, ADH4, GLIS2, CYP2E1, HP, TYRO3, NCAPG2, C8A, SLC2A6, MASP2, AOX1, MXD3, PLBD1, LDHD, HMGA1, MCM7, ACSM2A, TONSL, FANCE, SPHK1, UGT1A1, PEG10, FOXM1, RAMP1, DPYS, IKBKE, ARHGAP33, NAALADL1, HAO1, UGT2B15, ALDH1L1, SPAG5, COL9A2, ARHGEF2, CYP8B1, CYP2C8, HSD17B6, LMNB2, ELFN1, PHGDH, CDC25B, CFHR2, UBE2C, ARHGAP11A, SLC10A1, SNRPB, PKIB, SLC27A5, PLK4, PON1, LRRC1, HMMR, FANCD2, RASSF3, PLK1, SLC29A4, FKBP10, REEP4, ADH1C, UBE2S, MMD, CDCA4, MCM5, FADS1, TMEM106C, RBP4, TRIM31, FABP5, CYP2C9, HGD, HMGB2, CCNE1, KIF20A, CDT1, EZH2, POC1A, PLA2G7, TRAIP, POLQ, C7, IL4I1, CPB2, ABCB4, TUBG1, GINS1, RACGAP1, TACC3

Column: 12672_2025_2311_MOESM6_ESM.xlsx-geneCoef-Unnamed_1
Genes (15): ASF1B, HMMR, DTYMK, PKMYT1, KPNA2, HMGB2, RAD51, EZH2, ATAD2, HMGA1, FANCE, CDCA8, CCNE1, CENPO, LIG1
